Paper: PMC9868420
Gene lists read by software from the paper's tables and supplementary files (Rummagene). Names were converted to human gene symbols, whatever the organism studied; row order is not kept.

Column: fphar-13-1056677.nxml--Gene
Caption: IL-17A, IL-17R, IL-7R, SLC2A3, GLUT1, IFN-γ, PHD2, HK2 and VEGF were as shown in **Table 1**  The primer sequences used in this studyRORCHIF1-αIL-23RCD3IL-17AIL-17RIL-7RSLC2A3GLUT1IFN-γPHD2HK2VEGFACTB
Genes (8): VEGFA, SLC2A3, EGLN1, RORC, IL17A, HK2, SLC2A1, ACTB
